Paper: PMC12365206
Gene lists read by software from the paper's tables and supplementary files (Rummagene). Names were converted to human gene symbols, whatever the organism studied; row order is not kept.

Column: 41598_2025_Article_95302.nxml-Table_3-Fun
Genes (10): ATP5PF F10 F11 F2 F3 F5 F7 F8 F9 SLC6A1
